Paper: PMC11266776
Gene lists read by software from the paper's tables and supplementary files (Rummagene). Names were converted to human gene symbols, whatever the organism studied; row order is not kept.

Column: 2153-8174-23-7-247-s1.docx-2-Genes
Genes (25): ALS2, CACNB2, LDHB, USP46, ASTN2, OXCT1, DUSP3, CYB5R1, ACTN2, MCOLN3, MLH1, DOK5, PRKAR1A, OTOGL, CACNA2D2, CCDC163, FIBP, PUDP, FGF1, SLC35B1, PAFAH1B1, TPI1, SLC25A5, CSRP3, ABCF1
